Paper: PMC8833640
Gene lists read by software from the paper's tables and supplementary files (Rummagene). Names were converted to human gene symbols, whatever the organism studied; row order is not kept.

Column: cancers-14-00628.nxml--Syndrome
Caption: (PPAP; (#615083). Also linked to CRC are BLM; MCM8 and MCM9; NTHL1; and RNF43 (**Table 2**)  Inherited colorectal cancer predisposition syndromes and major non-malignant featuresFAPAFAP5q-ODCRCSJPSBLOOMHMPSLYNCHCMMRDFAP4MAPNAPPPAPPHTSSSPCSHHTPJSLI-FRAUMENI
Genes (11): MSH3, AXIN2, LYPD1, CTNNBL1, FAP, ACVRL1, SGSM3, STK11, RNF43, GREM1, AFAP1
